Gene lists read by software from the paper's tables and supplementary files (Rummagene). Names were converted to human gene symbols, whatever the organism studied; row order is not kept.

Genes (5): MAPK1 PARP1 PIK3R1 STAT3 TLR4
Column: Table_2.xlsx-string_interactions_short_tsv_d-name; Table_2.xlsx-string_interactions_short_tsv_d-shared_name; Table_4.xlsx-ENTREZID-SYMBOL; Table_1.xlsx-Sheet1-gene
Caption: Click here for additional data file

Genes (27): AMBRA1 ATG10 ATG101 ATG12 ATG13 ATG14 ATG16L1 ATG16L2 ATG2A ATG2B ATG3 ATG4A ATG4B ATG4C ATG4D ATG5 ATG7 ATG9A ATG9B DEPP1 DRAM1 DRAM2 ELAPOR1 ELAPOR2 EPG5 NBR1 VMA21
Column: Table_6.xlsx-Sheet-Unnamed_5
Caption: Click here for additional data file

Genes (26): ATG10 ATG101 ATG12 ATG13 ATG14 ATG16L1 ATG16L2 ATG2A ATG2B ATG3 ATG4A ATG4B ATG4C ATG4D ATG5 ATG7 ATG9A ATG9B DEPP1 DRAM1 DRAM2 ELAPOR1 ELAPOR2 EPG5 NBR1 VMA21
Column: Table_6.xlsx-Sheet1-AMBRA1
Caption: Click here for additional data file

Genes (31): A1CF AMBRA1 ASPA ATG10 ATG101 ATG12 ATG13 ATG14 ATG16L1 ATG16L2 ATG2A ATG2B ATG3 ATG4A ATG4B ATG4C ATG4D ATG5 ATG7 ATG9A ATG9B DEPP1 DRAM1 DRAM2 ELAPOR1 ELAPOR2 EPG5 GOPC NBR1 ROPN1L VMA21
Column: Table_6.xlsx-rev_homo-ASIP
Caption: Click here for additional data file

Genes (1784): AAK1 AAR2 AARS1 AASS AATF ABCA3 ABCB7 ABCC1 ABLIM1 ABO ACACA ACAD9 ACADM ACADVL ACAT1 ACE ACE2 ACHE ACKR1 ACLY ACOT8 ACOT9 ACSL1 ACSL3 ACTA1 ACYP2 ADAM17 ADAM9 ADAMTS1 ADAMTS13 ADAMTSL1 ADAT3 ADCY9 ADD2 ADGRL4 ADIPOQ ADM ADM5 ADPGK AFG2B AGER AGK AGO3 AGPAT3 AGPS AGT AGTR1 AGTR2 AHNAK AHR AKAP8 AKAP8L AKAP9 AKT1 ALB ALDH16A1 ALDH18A1 ALDH1A2 ALDH5A1 ALDH7A1 ALG11 ALG12 ALG5 ALOX5 ALPL AMFR ANGPT2 ANKLE2 ANKRD6 ANO3 ANO6 ANPEP ANXA2 ANXA5 AP2A1 AP2A2 AP2M1 AP2S1 AP3B1 AP3M1 APBA3 APEX1 APLP2 APOB APOE APOL1 APP AR ARF5 ARF6 ARFGEF2 ARHGAP45 ARID3A ARL4A ARL6IP6 ARL8B ARMCX3 AS3MT ASB3 ASCC3 ASGR1 ASIC2 ASRGL1 ATAD1 ATAD3B ATE1 ATF4 ATG13 ATG14 ATG9A ATL2 ATP13A1 ATP13A3 ATP1B1 ATP2A3 ATP2B1 ATP2B4 ATP2C1 ATP5F1B ATP5F1C ATP5F1D ATP5MG ATP5PB ATP5PD ATP5PF ATP5PO ATP6AP1 ATP6AP2 ATP6V0A2 ATP6V1A ATP6V1B2 ATP6V1D ATP7B ATR ATXN7L3B AVP AVPR1A AVPR1B AXL B2M B3GALT6 B3GAT3 B4GAT1 BAG2 BAG3 BAG5 BAG6 BAX BCAP31 BCKDK BCL2 BCL2L14 BDKRB1 BECN1 BHMT BLM BLTP3B BLVRA BMAL1 BMP2 BOLA3 BRD1 BRD2 BRD4 BRDT BRI3BP BRWD3 BSG BTAF1 BTBD17 BTG4 BTK BUB1B-PAK6 BZW1 BZW2 C10orf105 C10orf90 C11orf71 C18orf63 C19orf44 C1orf50 C2CD4C C5 C5AR1 C9orf72 CABP1 CALCA CALHM2 CALHM3 CALML3 CALML5 CALR CALU CAMSAP1 CAND1 CANX CAPRIN1 CARD11 CASD1 CAT CAV1 CAVIN1 CBR1 CCAR1 CCDC171 CCDC172 CCDC22 CCDC86 CCDC93 CCHCR1 CCL11 CCL17 CCL2 CCL20 CCL22 CCL26 CCL3 CCL4 CCL5 CCL7 CCPG1 CCR1 CCR2 CCR3 CCR4 CCR5 CCR6 CCR9 CCRL2 CD14 CD163 CD209 CD274 CD4 CD40LG CD46 CD81 CD84 CD8A CD9 CD93 CD99 CDC37 CDH4 CDK5RAP2 CDK5RAP3 CDKAL1 CEBPZ CEMIP2 CENPF CEP112 CEP131 CEP135 CEP250 CEP350 CEP43 CEP55 CEP68 CEP72 CEP97 CERS2 CFAP92 CFTR CGAS CH25H CHAT CHERP CHI3L1 CHKB CHLSN CHODL CHPF CHPF2 CHPT1 CHRAC1 CHRFAM7A CHST3 CIRBP CISD3 CIT CKAP4 CKB CLCC1 CLCN7 CLEC4M CLINT1 CLIP1 CLIP4 CLU CLYBL CMPK2 CNBP CNDP1 CNDP2 CNNM2 CNNM3 CNR2 CNTRL COL6A1 COLGALT1 COMT COPG1 COPG2 COPRS COQ8B COX5A COX5B COX6C COX7C CPA3 CPD CPQ CPS1 CPSF3 CPT2 CRKL CRP CRTC3 CRYZ CSDE1 CSE1L CSF2 CSF2RA CSF2RB CSF3 CSMD1 CSNK1A1 CSNK2A1 CSNK2A2 CSNK2B CST3 CST9 CSTL1 CTLA4 CTNNA1 CTSB CTSL CUL2 CUX1 CWC27 CXADR CXCL1 CXCL10 CXCL16 CXCL2 CXCL3 CXCL5 CXCL8 CXCL9 CXCR2 CXCR3 CXCR4 CXCR6 CYB5A CYB5B CYB5R3 CYP4F11 CYTH2 DAB1 DAD1 DAGLA DAZAP1 DBH DBX2 DCAF7 DCAKD DCDC2C DCPH1 DCTN1 DDOST DDR1 DDX10 DDX21 DDX27 DDX39B DDX3X DDX55 DEFA1 DEFB4A DHCR24 DHPS DHRS7 DHX37 DICER1 DIPK1C DIS3 DKKL1 DLGAP2 DLK2 DMD DNA2 DNAJA2 DNAJB1 DNAJB4 DNAJC1 DNAJC11 DNAJC19 DNAJC7 DNM2 DNMT1 DOCK6 DPP4 DPP9 DPY19L2 DPYSL3 DSC3 DTWD2 DUSP29 DYNC1I2 DYNLRB2 EAPP ECE1 ECHDC3 ECPAS ECRG4 EDAR EDEM3 EDN1 EEA1 EEF1A2 EFHD2 EFNA2 EFNB1 EGFL7 EGFR EIF2A EIF2AK2 EIF2B1 EIF2S1 EIF2S2 EIF2S3 EIF3G EIF4E2 EIF4G1 EIF4H ELANE ELAVL1 ELAVL2 ELOB ELOC ELOVL5 EMC1 EMC10 EMC2 EMC3 EMC4 EMC7 EMC8 EML3 EMP1 ENPEP ENPP2 ENPP6 ENTPD1 ENTREP2 EPCAM EPHA2 EPHA7 EPN1 EPN2 EPO ERC1 ERG ERGIC1 ERI3 ERLEC1 ERLIN1 ERLIN2 ERO1A ERO1B ERP44 ERVFRD-1 ERVW-1 ESM1 ETFA EXOC4 EXOSC2 EXOSC3 EXOSC5 EXOSC8 EXTL3 EYA1 EZR F10 F11 F2 F2RL1 F2RL3 F3 F5 FABP2 FADS2 FAF2 FAM114A1 FAM120A FAM13A FAM162A FAM177A1 FAM20B FAM241B FAM81A FAM8A1 FANCD2 FANCI FAS FASN FASTKD1 FASTKD5 FAT1 FBLN5 FBN1 FBN2 FBXL12 FCGR1A FCGR3A FCRL5 FHIP1A FHL1 FKBP10 FKBP15 FKBP3 FKBP7 FKBP8 FKRP FLT1 FMR1 FNDC5 FOXC1 FOXK1 FOXRED2 FPR1 FREM2 FRMD7 FRMPD3 FSCN1 FTL FTSJ3 FUCA2 FURIN FUT8 FXR1 FXR2 FXYD4 FYCO1 G3BP1 G3BP2 G6PD GAA GALNT13 GALNT2 GALNTL6 GARIN2 GARS1 GAS7 GATA4 GATB GBA3 GBF1 GC GCC1 GCC2 GCN1 GCNT3 GDF15 GET4 GFER GFPT2 GGCX GGH GID8 GIGYF2 GLA GLE1 GLIS3 GLO1 GNA12 GNAQ GNB1 GNG5 GNPAT GOLGA2 GOLGA3 GOLGA5 GOLGA7 GOLGB1 GOLIM4 GOLPH3 GORASP1 GORASP2 GOT1 GP9 GPAT4 GPD2 GPHN GPHRA GPI GPM6A GPR20 GPT GPX1 GPX4 GRIA1 GRIN2B GRIN3B GRIPAP1 GRM7 GRM8 GRPEL1 GRWD1 GSG1L2 GSK3B GSPT1 GSTM1 GSTT1 GTF2F2 GTF2H3 GUCY2F GZF1 GZMA GZMB H2AC18 HADHA HAUS6 HAVCR1 HAVCR2 HAX1 HCRT HDAC10 HDAC2 HDLBP HEATR1 HEATR3 HECTD1 HERC1 HIF1A HINT1 HIP1 HLA-A HLA-B HLA-C HLA-DRB1 HLA-G HMCES HMGB1 HMGCR HMGN5 HMOX1 HMOX2 HNRNPA3 HNRNPDL HNRNPM HOATZ HOMER1 HOOK1 HPSE2 HRH4 HS2ST1 HS3ST4 HS6ST2 HSBP1 HSD11B1L HSD17B14 HSD17B4 HSP90AA1 HSPA1L HSPA4 HSPA4L HSPA5 HSPE1 HSPH1 HUWE1 HYCC1 HYDIN HYOU1 IARS2 IBA57 IBTK ICAM1 ICAM3 ICAM4 ICAM5 ICOSLG IDE IDH3B IDO1 IFI44 IFI44L IFIH1 IFITM1 IFITM2 IFITM3 IFNA1 IFNA2 IFNA21 IFNA4 IFNA6 IFNAR1 IFNAR2 IFNB1 IFNG IFNGR1 IFNL1 IFNL2 IFNL3 IFNL4 IGF2BP2 IGF2R IGHMBP2 IKBKE IKBKG IL10 IL10RB IL13 IL15 IL17A IL17RA IL18 IL1A IL1B IL1R1 IL1RAPL1 IL1RN IL2 IL22 IL22RA2 IL2RA IL2RB IL33 IL37 IL4 IL5 IL6 IL6R IL7 IL7R ILF3 IMMP2L IMMT IMPDH2 INHBE INPP5E INS INSC INTS2 INTS4 IPO11 IPO13 IPO7 IQCE IQGAP2 IRF1 IRF2 IRF3 IRF5 IRF7 IRF9 IRS1 ISG15 ISG20 ISY1 ITCH ITGA6 ITGA9 ITGAM ITGAV ITGB1 ITGB2 ITGB3 ITIH4 ITK ITM2B ITM2C ITPR2 ITPR3 IVNS1ABP JADE2 JAK1 JAK2 JAKMIP1 JMY JUN KAT2B KAT6B KBTBD11 KBTBD8 KCNQ2 KDELR1 KDM4A KDM4B KEAP1 KIR3DL1 KISS1R KLF15 KLF2 KLHL40 KLRC1 KLRC2 KLRK1 KNG1 KPNA2 KPNA5 KREMEN1 KRI1 LACTB LAG3 LAMA2 LAMP2 LARP1 LARP4B LARP7 LBP LCE2A LCE2B LCN2 LDHA LDLR LDLRAD3 LEMD3 LEP LETMD1 LGALS3 LGALS9 LIAS LIFR LIMCH1 LMAN1 LMAN2 LMAN2L LMBRD2 LMF2 LMNB1 LMNB2 LMO3 LMO7 LMOD3 LOX LPA LRBA LRIG3 LRP1B LRRC2 LRRC8A LRRFIP2 LSG1 LSM14A LSS LTA LTF LTN1 LUZP2 LY6D LY6E LZTFL1 MACO1 MADCAM1 MAF MAFB MAGI2 MAGT1 MAIP1 MAL MALRD1 MAN1B1 MAN2A1 MAP10 MAP2 MAP3K7 MAP7D1 MAPK12 MAPRE1 MAPT MARCKS MARCO MARK2 MAS1 MAT2B MATR3 MAVS MAZ MBD2 MBD4 MBL2 MBP MCUB MDK MDM2 MDN1 MECP2 MED16 MED22 MED25 MED26 MEGF10 MELK MEPCE MESD MET METTL16 METTL3 MEX3D MFGE8 MGAT1 MGRN1 MIA3 MIB1 MICOS13 MIDN MIER2 MIF MIPOL1 MISP MKI67 MKRN2 MLC1 MLEC MLF2 MMGT1 MMP1 MMP12 MMP3 MMP8 MMS22L MOGS MON2 MOSPD2 MOV10 MPHOSPH10 MPO MRPL11 MRPS2 MRPS25 MRPS27 MRPS5 MSN MT-CO2 MTA2 MTARC1 MTCH1 MTHFD1 MTHFD1L MTHFR MTNR1A MTOR MTREX MTX1 MUC1 MUC2 MUC5AC MUC5B MUSK MX1 MYCBP2 MYD88 MYDGF MYH14 MYH4 MYH7 MYH9 MYL1 MYL12BP2 MYL6B MYO18A MYO1E MYO1F MYO5A MYO6 MYOM2 MYOZ3 MYPN MYRIP MYT1L N4BP2 NAALADL2 NACA NACC2 NAPA NAPB NARS2 NAT14 NBEAL2 NBR1 NCAM1 NCAPH2 NCLN NCOR2 NCR1 NCR2 NDC1 NDST4 NDUFA10 NDUFA12 NDUFAF2 NDUFAF3 NDUFS1 NDUFS2 NDUFS8 NECTIN2 NEDD1 NEDD4 NEK9 NELL2 NETO2 NEU1 NEU4 NEURL1 NFASC NFE2L2 NFKBIZ NFU1 NGDN NGLY1 NIN NINL NKAIN2 NKX2-1 NLRP12 NLRP3 NME3 NME4 NME5 NME7 NNT NOC3L NOL10 NOL8 NOS3 NOTCH2 NPC1 NPC2 NPEPPS NPPA NPPB NPR3 NPTX1 NR2F2 NRG1 NRP1 NRP2 NSD2 NSF NSUN3 NT5E NTM NTPCR NTRK3 NUBP2 NUCB1 NUDT19 NUP107 NUP155 NUP188 NUP205 NUP210 NUP214 NUP54 NUP58 NUP62 NUP62CL NUP88 NUP93 NUP98 NUTF2 NXF1 NXT1 NYAP2 OAS1 OAS2 OAS3 OAT OBP2B OCIAD1 OGDH OLR1 OR10H2 OR10H3 OR10H4 OR10H5 OR51E2 OS9 OSMR OSTC P2RX7 P2RY14 P4HA1 P4HB PABPC1 PABPC4 PABPN1 PAFAH1B1 PAK6 PALM PALS1 PAPPA PARP14 PASK PCBP3 PCDHGC3 PCM1 PCMT1 PCNT PCSK6 PDCD1 PDE4A PDE4B PDE4D PDE4DIP PDHX PDIA3 PDIA4 PDIA6 PDLIM1 PDS5A PDZD11 PDZD2 PEG10 PER3 PF4 PFDN2 PFKP PHB1 PHB2 PI4K2A PIBF1 PIEZO2 PIGK PIGS PIGT PIGX PIH1D1 PIK3C2A PIK3C3 PIK3R1 PIKFYVE PITRM1 PKP2 PLA2G2A PLA2G7 PLAT PLAU PLAUR PLCE1 PLCL2 PLD3 PLEKHA4 PLEKHA5 PLEKHF2 PLG PLOD1 PLOD2 PLOD3 PLXNA1 PLXNB2 PMPCA PMPCB PMS2 PNPLA3 POC5 POFUT1 POGLUT2 POGLUT3 POLA1 POLA2 POLD3 POLDIP2 POLK POLR1B POMZP3 POR POU2AF1 POU2AF3 PPA1 PPAN PPBP PPIB PPIL3 PPM1H PPP1R12B PPP1R7 PPP2R1A PPP2R3C PPP2R5E PPT1 PRAF2 PRDX4 PRDX5 PRF1 PRIM1 PRIM2 PRKACA PRKAR2A PRKAR2B PRKCSH PRKDC PRMT6 PROCR PROK2 PRORP PRPF40A PRPS2 PRR12 PRRC1 PRRC2B PRSS48 PSAT1 PSMA6 PSMC4 PSMD1 PSMD11 PSMD4 PSMD8 PSME3 PTBP1 PTCH1 PTGDR2 PTGES2 PTOV1 PTP4A3 PTPRA PTPRE PTPRF PTPRJ PTPRR PTPRS PTRH2 PTX3 PUM3 PUSL1 PVR PWP2 PYDC1 QSOX2 QTRT1 RAB10 RAB11FIP4 RAB13 RAB14 RAB18 RAB1A RAB1B RAB21 RAB2A RAB43 RAB4B RAB5C RAB7A RAB8A RAB8B RAB9A RABEP1 RABGAP1L RABL2B RABL3 RAD23B RAD50 RAE1 RAF1 RALA RALGAPA1 RANBP6 RAP1GDS1 RAP2C RASIP1 RAVER1 RB1CC1 RBFOX1 RBM10 RBM15 RBM28 RBM33 RBM41 RBMS1 RBMS3 RBP4 RBX1 RCHY1 RCVRN RDH13 RDX REEP5 REEP6 RELA REN RETREG3 RFC1 RFLNA RFT1 RFX3 RFX4 RGPD3 RGS22 RHEB RHOA RHOF RIC8B RIGI RIOX2 RIPK1 RMND1 RNASE3 RNASEL RNF149 RNF182 RNF213 RNF41 RNF5 RNH1 ROBO1 RPL13A RPL18 RPL36 RPL7A RPL9 RPN2 RPS11 RPS15 RRAGD RRP9 RRS1 RSAD1 RSL1D1 RTCB RTN4 RTRAF RUFY1 RUFY3 RYBP RYR1 S100A12 S100A8 S100A9 S1PR2 SAA1 SAAL1 SACM1L SAE1 SAFB SAFB2 SALL1 SARM1 SARS2 SBNO1 SBNO2 SCAF1 SCAMP1 SCAMP2 SCAMP3 SCARB1 SCCPDH SCFD1 SCGB1A1 SCGB2A1 SCUBE2 SDC1 SDCBP SDF2 SDF4 SDK1 SEC16A SEC23IP SEC31A SEL1L SELENOF SELENON SELENOO SELENOS SELL SELP SEMA4C SEPSECS SEPTIN10 SERPINA1 SERPINA7 SERPINB1 SERPINC1 SERPINE1 SERPING1 SERPINH1 SERTM1 SETD1B SFTPB SFTPC SFTPD SGCE SH3BGRL SH3D19 SH3GL1 SH3GL2 SHANK2 SHTN1 SI SIGLEC1 SIGMAR1 SIL1 SIN3B SIRT1 SIRT3 SIRT5 SKP1 SLAMF1 SLC12A4 SLC19A1 SLC19A2 SLC1A3 SLC1A5 SLC25A21 SLC27A2 SLC29A1 SLC30A10 SLC30A7 SLC30A9 SLC35E3 SLC35F1 SLC35G1 SLC38A2 SLC39A14 SLC44A2 SLC4A1 SLC52A3 SLC6A15 SLC6A19 SLC6A20 SLC6A4 SLC9A1 SLCO4C1 SLITRK4 SLPI SLU7 SMARCA4 SMIM14 SMIM7 SMN1 SMOC1 SMOC2 SMPD1 SMPD4 SMURF1 SMURF2 SNAP29 SND1 SNIP1 SNRNP70 SNX17 SNX19 SNX2 SNX27 SNX5 SOAT1 SOCS1 SOCS3 SOD3 SORT1 SOX5 SP100 SPAG9 SPART SPCS2 SPINT2 SPMIP2 SPNS1 SPOCK2 SPP1 SPTLC1 SPTLC2 SRD5A2 SREBF2 SRP19 SRP54 SRP72 SRPK1 SRPRA SSBP1 ST18 STAM2 STAT1 STAT2 STAT3 STC2 STEAP1B STEAP3 STIM1 STING1 STIP1 STK11IP STK26 STK32A STOM STOML2 STT3A STT3B STUB1 STX10 STX12 STX16 STX17 STX18 STX5 STX6 STX7 STXBP3 SUCLA2 SUGT1 SUMF2 SUN2 SURF1 SURF2 SURF4 SURF6 SV2C SWSAP1 SYDE1 SYMPK SYT1 SYT4 TAF5 TAMM41 TAPT1 TARS2 TAS2R1 TAS2R38 TAX1BP1 TBC1D15 TBC1D5 TBC1D8 TBC1D8B TBCA TBCE TBK1 TBKBP1 TBL1XR1 TBL2 TBL3 TCF12 TCF3 TCF7L2 TCTN2 TCTN3 TEK TELO2 TES TFDP3 TFG TFRC TGFB1 TGFBI TGFBR1 THBD THBS3 THPO THTPA TICAM1 TIMELESS TIMM10 TIMM10B TIMM21 TIMM29 TIMM8B TIMM9 TIMP1 TIRAP TJP1 TK2 TLE1 TLE3 TLE5 TLR1 TLR2 TLR3 TLR4 TLR5 TLR7 TLR8 TLR9 TM2D3 TM9SF1 TM9SF2 TM9SF3 TM9SF4 TMED10 TMED7 TMED9 TMEM106B TMEM120B TMEM131 TMEM170B TMEM178B TMEM196 TMEM214 TMEM259 TMEM33 TMEM41A TMEM41B TMEM43 TMEM68 TMEM87A TMF1 TMOD1 TMPO TMPRSS15 TMPRSS2 TMPRSS4 TMTC1 TMUB1 TMX1 TNF TNFRSF10B TNFRSF13B TNFRSF13C TNFRSF1A TNFRSF1B TNFSF10 TNFSF14 TNIP1 TNNI1 TNNI3 TNNT2 TNPO2 TNPO3 TNRC6B TOLLIP TOM1 TOM1L2 TOMM7 TOMM70 TOP1 TOR1A TOR1AIP1 TOR1AIP2 TP53 TPBG TPCN2 TPM1 TPM4 TRA2A TRAFD1 TRAPPC5 TRAPPC9 TREM1 TREM2 TRIM25 TRIM44 TRIM5 TRIM59 TRIM63 TRIM9 TRIP4 TRMT1 TRMT10C TRMT2A TRPA1 TRPV1 TSLIG3A TSPAN11 TSPYL5 TTC13 TTC17 TTC27 TTI1 TTN TTR TTYH1 TUBGCP2 TUBGCP3 TUBGCP6 TUT1 TXLNA TXNDC5 TYK2 TYSND1 UBAC1 UBAP2 UBAP2L UBC UBE2G2 UBE2J1 UBE2L6 UBE3C UBTF UCHL1 UGDH UGGT1 UGGT2 UGT2A1 UGT2A2 ULK1 UNC13D UNC5D UNC80 UNC93B1 UNK UPF1 URB1 URB2 USP10 USP13 USP26 USP28 USP54 USP7 USP8 USP9X UTP20 UXS1 VAMP2 VAMP3 VAMP7 VAMP8 VCL VCX2 VDAC1 VDAC2 VDAC3 VDR VEGFA VEZT VKORC1 VMA12 VMA22 VPS11 VPS13B VPS16 VPS18 VPS33A VPS39 VPS41 VPS45 VWF WASHC4 WDR11 WDR12 WDR18 WDR19 WDR26 WDR36 WIZ WLS WWP1 WWP2 XCR1 XDH XIRP2 XK XPO1 XPO4 XPO5 XPOT XTBD1 YIF1A YIF1B YIPF2 YJU2 YKT6 YTHDC2 YWHAQ ZBED4 ZBTB11 ZBTB2 ZC3H15 ZC3H18 ZC3H7A ZC3HAV1 ZDBF2 ZDHHC20 ZDHHC5 ZFPL1 ZFR ZGLP1 ZIC5 ZMPSTE24 ZNF121 ZNF236 ZNF266 ZNF318 ZNF366 ZNF423 ZNF426 ZNF496 ZNF503 ZNF559 ZNF561 ZNF562 ZNF699 ZNF846 ZW10 ZYG11B
Column: Table_7.xlsx-Sheet1-AADAT
Caption: Click here for additional data file

Genes (1816): AAK1 AAR2 AARS1 AASS AATF ABCA3 ABCB7 ABCC1 ABLIM1 ABO ACACA ACAD9 ACADM ACADVL ACAT1 ACE ACE2 ACHE ACKR1 ACLY ACOT8 ACOT9 ACSL1 ACSL3 ACTA1 ACYP2 ADAM17 ADAM9 ADAMTS1 ADAMTS13 ADAMTSL1 ADAT3 ADCY9 ADD2 ADGRL4 ADIPOQ ADM ADM5 ADPGK AFG2B AGER AGK AGO3 AGPAT3 AGPS AGT AGTR1 AGTR2 AHNAK AHR AKAP8 AKAP8L AKAP9 AKT1 ALB ALDH16A1 ALDH18A1 ALDH1A2 ALDH5A1 ALDH7A1 ALG11 ALG12 ALG5 ALOX5 ALPL AMFR AMH ANGPT2 ANKLE2 ANKRD6 ANO3 ANO6 ANPEP ANTXR1 ANXA2 ANXA5 AP2A1 AP2A2 AP2M1 AP2S1 AP3B1 AP3M1 APBA3 APEX1 APLP2 APOB APOE APOL1 APP AR ARF5 ARF6 ARFGEF2 ARHGAP45 ARID3A ARL4A ARL6IP6 ARL8B ARMCX3 AS3MT ASB3 ASCC3 ASGR1 ASIC2 ASRGL1 ATAD1 ATAD3B ATE1 ATF4 ATG13 ATG14 ATG9A ATL2 ATP13A1 ATP13A3 ATP1B1 ATP2A3 ATP2B1 ATP2B4 ATP2C1 ATP5F1B ATP5F1C ATP5F1D ATP5MG ATP5PB ATP5PD ATP5PF ATP5PO ATP6AP1 ATP6AP2 ATP6V0A2 ATP6V1A ATP6V1B2 ATP6V1D ATP7B ATR ATXN7L3B AVP AVPR1A AVPR1B AXL B2M B3GALT6 B3GAT3 B4GAT1 BAG2 BAG3 BAG5 BAG6 BAX BCAP31 BCKDK BCL2 BCL2L14 BDKRB1 BECN1 BHMT BLM BLTP3B BLVRA BMAL1 BMP2 BOLA3 BRD1 BRD2 BRD4 BRDT BRI3BP BRWD3 BSG BTAF1 BTBD17 BTG4 BTK BZW1 BZW2 C10orf105 C10orf90 C11orf71 C18orf63 C19orf44 C1orf50 C2CD4C C5 C5AR1 C9orf72 CABP1 CALCA CALHM2 CALHM3 CALML3 CALML5 CALR CALU CAMSAP1 CAND1 CANX CAPRIN1 CARD11 CASD1 CAT CAV1 CAVIN1 CBR1 CCAR1 CCDC171 CCDC172 CCDC22 CCDC86 CCDC93 CCHCR1 CCL11 CCL17 CCL2 CCL20 CCL22 CCL26 CCL3 CCL4 CCL5 CCL7 CCPG1 CCR1 CCR2 CCR3 CCR4 CCR5 CCR6 CCR9 CCRL2 CD14 CD163 CD209 CD274 CD4 CD40LG CD46 CD81 CD84 CD8A CD9 CD93 CD99 CDC37 CDH4 CDK5RAP2 CDK5RAP3 CDKAL1 CEBPZ CEMIP2 CENPF CEP112 CEP131 CEP135 CEP250 CEP350 CEP43 CEP55 CEP68 CEP72 CEP97 CERS2 CFAP92 CFTR CGAS CH25H CHAT CHERP CHI3L1 CHKB CHLSN CHODL CHPF CHPF2 CHPT1 CHRAC1 CHRFAM7A CHST3 CIRBP CISD3 CIT CKAP4 CKB CLCC1 CLCN7 CLEC4M CLINT1 CLIP1 CLIP4 CLU CLYBL CMPK2 CNBP CNDP1 CNDP2 CNNM2 CNNM3 CNOT6 CNR2 CNTRL COL6A1 COLGALT1 COMT COPG1 COPG2 COPRS COQ8B COX5A COX5B COX6C COX7C CPA3 CPA4 CPD CPQ CPS1 CPSF3 CPT2 CRKL CRP CRTAC1 CRTC3 CRYZ CSDE1 CSE1L CSF2 CSF2RA CSF2RB CSF3 CSMD1 CSNK1A1 CSNK2A1 CSNK2A2 CSNK2B CST3 CST9 CSTL1 CTLA4 CTNNA1 CTSB CTSL CUL2 CUX1 CWC27 CXADR CXCL1 CXCL10 CXCL16 CXCL2 CXCL3 CXCL5 CXCL8 CXCL9 CXCR2 CXCR3 CXCR4 CXCR6 CYB5A CYB5B CYB5R3 CYP4F11 CYTH2 DAB1 DAD1 DAGLA DAZAP1 DBH DBX2 DCAF7 DCAKD DCDC2C DCPH1 DCTN1 DDOST DDR1 DDX10 DDX21 DDX27 DDX39B DDX3X DDX55 DDX56 DEFA1 DEFB4A DHCR24 DHPS DHRS7 DHX37 DICER1 DIPK1C DIS3 DKKL1 DLGAP2 DLK2 DMD DNA2 DNAJA2 DNAJB1 DNAJB4 DNAJC1 DNAJC11 DNAJC19 DNAJC7 DNM2 DNMT1 DOCK6 DPP4 DPP9 DPY19L2 DPYSL3 DSC2 DSC3 DTWD2 DUSP29 DYNC1I2 DYNLRB2 EAPP ECE1 ECHDC3 ECPAS ECRG4 EDAR EDEM3 EDN1 EEA1 EEF1A2 EFHD2 EFNA2 EFNB1 EGFL7 EGFR EIF2A EIF2AK2 EIF2B1 EIF2S1 EIF2S2 EIF2S3 EIF3G EIF4E2 EIF4G1 EIF4H ELANE ELAVL1 ELAVL2 ELOB ELOC ELOVL5 EMC1 EMC10 EMC2 EMC3 EMC4 EMC7 EMC8 EML3 EMP1 ENPEP ENPP2 ENPP6 ENTPD1 ENTREP2 EPCAM EPHA2 EPHA7 EPN1 EPN2 EPO EPX ERC1 ERG ERGIC1 ERI3 ERLEC1 ERLIN1 ERLIN2 ERO1A ERO1B ERP44 ERVFRD-1 ERVW-1 ESM1 ETFA EXOC4 EXOSC2 EXOSC3 EXOSC5 EXOSC8 EXTL3 EYA1 EZR F10 F11 F2 F2RL1 F2RL3 F3 F5 FABP2 FADS2 FAF2 FAM110A FAM114A1 FAM120A FAM13A FAM162A FAM177A1 FAM20B FAM241B FAM81A FAM8A1 FANCD2 FANCI FAS FASN FASTKD1 FASTKD5 FAT1 FBF1 FBLN5 FBN1 FBN2 FBXL12 FCGR1A FCGR3A FCRL5 FHIP1A FHL1 FKBP10 FKBP15 FKBP3 FKBP7 FKBP8 FKRP FLT1 FMR1 FNDC5 FOXC1 FOXK1 FOXRED2 FPR1 FREM2 FRMD7 FRMPD3 FSCN1 FTL FTSJ3 FUCA2 FURIN FUT8 FXR1 FXR2 FXYD4 FYCO1 G3BP1 G3BP2 G6PD GAA GALNT13 GALNT2 GALNTL6 GARS1 GAS7 GATA4 GATB GBA1 GBA3 GBF1 GC GCC1 GCC2 GCN1 GCNT3 GDF15 GET4 GFER GFPT2 GGCX GGH GID8 GIGYF2 GLA GLE1 GLIS3 GLO1 GLYAT GNA12 GNAQ GNB1 GNG5 GNPAT GOLGA2 GOLGA3 GOLGA5 GOLGA7 GOLGB1 GOLIM4 GOLPH3 GORASP1 GORASP2 GOT1 GP9 GPAT4 GPD2 GPHN GPHRA GPI GPM6A GPR20 GPT GPX1 GPX4 GRIA1 GRIN2B GRIN3B GRIPAP1 GRM7 GRM8 GRPEL1 GRWD1 GSG1L2 GSK3B GSPT1 GSTM1 GSTT1 GTF2F2 GTF2H3 GUCY2F GZF1 GZMA GZMB H2AC18 HADHA HAUS6 HAVCR1 HAVCR2 HAX1 HCRT HDAC10 HDAC2 HDLBP HEATR1 HEATR3 HECTD1 HERC1 HIF1A HINT1 HIP1 HLA-A HLA-B HLA-C HLA-DRB1 HLA-G HMCES HMGB1 HMGCR HMGN5 HMOX1 HMOX2 HNRNPA3 HNRNPDL HNRNPM HOATZ HOMER1 HOOK1 HPSE2 HRH4 HS2ST1 HS3ST4 HS6ST2 HSBP1 HSD11B1L HSD17B14 HSD17B4 HSP90AA1 HSPA1L HSPA4 HSPA4L HSPA5 HSPE1 HSPH1 HUWE1 HYCC1 HYDIN HYOU1 IARS2 IBA57 IBTK ICAM1 ICAM3 ICAM4 ICAM5 ICOSLG IDE IDH3B IDO1 IFI44 IFI44L IFIH1 IFITM1 IFITM2 IFITM3 IFNA2 IFNA21 IFNA4 IFNA6 IFNAR1 IFNAR2 IFNB1 IFNG IFNGR1 IFNL1 IFNL2 IFNL3 IFNL4 IGF2BP2 IGF2R IGHMBP2 IKBKE IKBKG IL10 IL10RB IL13 IL15 IL17A IL17RA IL18 IL1A IL1B IL1R1 IL1RAPL1 IL1RN IL2 IL22 IL22RA2 IL2RA IL2RB IL33 IL37 IL4 IL5 IL6 IL6R IL7 IL7R ILF3 IMMP2L IMMT IMPDH2 INHBE INPP5E INS INSC INTS2 INTS4 IPO11 IPO13 IPO7 IQCE IQGAP2 IRF1 IRF2 IRF3 IRF5 IRF7 IRF9 IRS1 ISG15 ISG20 ISY1 ITCH ITGA6 ITGA9 ITGAM ITGAV ITGB1 ITGB2 ITGB3 ITIH4 ITK ITM2B ITM2C ITPR2 ITPR3 IVNS1ABP JADE2 JAK1 JAK2 JAKMIP1 JMY JUN KAT2B KAT6B KBTBD11 KBTBD8 KCNH2 KCNQ2 KCTD11 KDELR1 KDM4A KDM4B KEAP1 KIR3DL1 KISS1R KLF15 KLF2 KLHL40 KLRC1 KLRC2 KLRK1 KNG1 KPNA2 KPNA5 KREMEN1 KRI1 LACTB LAG3 LAMA2 LAMP2 LARP1 LARP4B LARP7 LBP LCE2A LCE2B LCN2 LDHA LDLR LDLRAD3 LEMD3 LEP LETMD1 LGALS3 LGALS9 LIAS LIFR LIMCH1 LMAN1 LMAN2 LMAN2L LMBRD2 LMF2 LMNB1 LMNB2 LMO3 LMO7 LMOD3 LOX LPA LRBA LRIG3 LRP1B LRRC2 LRRC8A LRRFIP2 LSG1 LSM14A LSS LTA LTF LTN1 LUZP2 LY6D LY6E LZTFL1 MACO1 MADCAM1 MAF MAFB MAGI2 MAGT1 MAIP1 MAL MALRD1 MAN1B1 MAN2A1 MAP10 MAP2 MAP3K7 MAP7D1 MAPK12 MAPRE1 MAPT MARCKS MARCO MARK2 MAS1 MAT2B MATR3 MAVS MAZ MBD1 MBD2 MBD4 MBL2 MBP MCUB MDK MDM2 MDN1 MECP2 MED16 MED22 MED25 MED26 MED9 MEGF10 MELK MEPCE MESD MET METTL16 METTL3 MEX3D MFGE8 MGAT1 MGRN1 MIA3 MIB1 MICOS13 MIDN MIER2 MIF MIPOL1 MISP MKI67 MKRN2 MLC1 MLEC MLF2 MMGT1 MMP1 MMP12 MMP3 MMP8 MMS22L MOGS MON2 MOSPD2 MOV10 MPHOSPH10 MPO MRPL11 MRPS2 MRPS25 MRPS27 MRPS5 MRTFA MSN MT-CO2 MTA2 MTARC1 MTCH1 MTHFD1 MTHFD1L MTHFR MTNR1A MTOR MTREX MTX1 MUC1 MUC2 MUC5AC MUC5B MUSK MX1 MYCBP2 MYD88 MYDGF MYH14 MYH4 MYH7 MYH9 MYL1 MYL4 MYL6B MYO18A MYO1E MYO1F MYO5A MYO6 MYOM2 MYOZ3 MYPN MYRIP MYT1L N4BP2 NAALADL2 NACA NACC2 NANOS3 NAPA NAPB NAPSA NARS2 NAT14 NAT8 NBEAL2 NBR1 NCAM1 NCAPH2 NCLN NCOR2 NCR1 NCR2 NDC1 NDST4 NDUFA10 NDUFA12 NDUFAF2 NDUFAF3 NDUFS1 NDUFS2 NDUFS8 NECTIN2 NEDD1 NEDD4 NEK9 NELL1 NELL2 NETO2 NEU1 NEU4 NEURL1 NFASC NFE2L2 NFKBIZ NFU1 NGDN NGLY1 NIN NINL NKAIN2 NKX2-1 NLRP12 NLRP3 NME3 NME4 NME5 NME7 NNT NOC3L NOCT NOL10 NOL8 NOS3 NOTCH2 NPC1 NPC2 NPEPPS NPPA NPPB NPR3 NPTX1 NR2F2 NRG1 NRP1 NRP2 NSD2 NSF NSUN3 NT5E NTM NTPCR NTRK3 NUBP2 NUCB1 NUDT19 NUP107 NUP155 NUP188 NUP205 NUP210 NUP214 NUP54 NUP58 NUP62 NUP62CL NUP88 NUP93 NUP98 NUTF2 NXF1 NXT1 NYAP2 OAS1 OAS2 OAS3 OAT OBP2B OCIAD1 OGDH OLR1 OR10H2 OR10H3 OR10H4 OR10H5 OR51E2 OS9 OSMR OSTC P2RX7 P2RY14 P4HA1 P4HB PABPC1 PABPC4 PABPN1 PAFAH1B1 PAK6 PALM PALS1 PAPPA PARP14 PASK PCBP3 PCDHGC3 PCM1 PCMT1 PCNT PCSK6 PDCD1 PDE4A PDE4B PDE4D PDE4DIP PDHX PDIA3 PDIA4 PDIA6 PDLIM1 PDS5A PDZD11 PDZD2 PEG10 PER3 PF4 PFDN2 PFKP PHB1 PHB2 PHIP PI4K2A PIBF1 PIEZO2 PIGK PIGS PIGT PIGX PIH1D1 PIK3C2A PIK3C3 PIK3R1 PIKFYVE PITRM1 PITX3 PKP2 PLA2G2A PLA2G7 PLAT PLAU PLAUR PLCE1 PLCL2 PLD3 PLEKHA4 PLEKHA5 PLEKHF2 PLG PLOD1 PLOD2 PLOD3 PLXNA1 PLXNB2 PMPCA PMPCB PMS2 PNPLA3 POC5 POFUT1 POGLUT2 POGLUT3 POLA1 POLA2 POLD3 POLDIP2 POLK POLR1B POMZP3 POR POU2AF1 POU2AF3 PPA1 PPAN PPBP PPIB PPIL3 PPM1H PPP1R12B PPP1R7 PPP2R1A PPP2R3C PPP2R5E PPT1 PRAF2 PRDX4 PRDX5 PRF1 PRG2 PRIM1 PRIM2 PRKACA PRKAR2A PRKAR2B PRKCA PRKCSH PRKDC PRMT6 PROCR PROK2 PRORP PRPF40A PRPS2 PRR12 PRRC1 PRRC2B PRSS48 PSAT1 PSMA6 PSMC4 PSMD1 PSMD11 PSMD4 PSMD8 PSME3 PTBP1 PTCH1 PTGDR2 PTGES2 PTOV1 PTP4A3 PTPRA PTPRE PTPRF PTPRJ PTPRR PTPRS PTRH2 PTX3 PUM3 PUSL1 PVR PWP2 PYDC1 QSOX2 QTRT1 RAB10 RAB11FIP4 RAB13 RAB14 RAB18 RAB1A RAB1B RAB21 RAB2A RAB43 RAB4B RAB5C RAB7A RAB8A RAB8B RAB9A RABEP1 RABGAP1L RABL2B RABL3 RAD23B RAD50 RAE1 RAF1 RALA RALGAPA1 RANBP6 RAP1GDS1 RAP2C RASIP1 RAVER1 RB1CC1 RBFOX1 RBM10 RBM15 RBM28 RBM33 RBM41 RBMS1 RBMS3 RBP4 RBX1 RCHY1 RCVRN RDH13 RDX REEP5 REEP6 RELA REN RETREG3 RFC1 RFLNA RFT1 RFX3 RFX4 RGPD3 RGS22 RHEB RHOA RHOF RIC8B RIGI RIOX2 RIPK1 RMND1 RNASE3 RNASEH1 RNASEL RNF149 RNF182 RNF213 RNF41 RNF5 RNH1 ROBO1 RPL13A RPL18 RPL36 RPL7A RPL9 RPN2 RPS11 RPS15 RRAGD RRP9 RRS1 RSAD1 RSL1D1 RTCB RTN4 RTRAF RUFY1 RUFY3 RYBP RYR1 S100A12 S100A8 S100A9 S1PR2 SAA1 SAAL1 SACM1L SAE1 SAFB SAFB2 SALL1 SARM1 SARS2 SBNO1 SBNO2 SCAF1 SCAMP1 SCAMP2 SCAMP3 SCARB1 SCCPDH SCFD1 SCGB1A1 SCGB2A1 SCUBE2 SDC1 SDCBP SDF2 SDF4 SDK1 SEC16A SEC23IP SEC31A SEL1L SELENOF SELENON SELENOO SELENOP SELENOS SELL SELP SEMA4C SEPSECS SEPTIN10 SERPINA1 SERPINA2 SERPINA7 SERPINB1 SERPINC1 SERPINE1 SERPING1 SERPINH1 SERTM1 SETD1B SFTPB SFTPC SFTPD SGCE SGPP1 SH3BGRL SH3D19 SH3GL1 SH3GL2 SHANK2 SHTN1 SI SIGLEC1 SIGMAR1 SIL1 SIN3B SIRT1 SIRT3 SIRT5 SKP1 SLAMF1 SLC12A4 SLC19A1 SLC19A2 SLC1A3 SLC1A5 SLC25A21 SLC27A2 SLC29A1 SLC30A10 SLC30A7 SLC30A9 SLC35E3 SLC35F1 SLC35G1 SLC38A2 SLC39A14 SLC44A2 SLC4A1 SLC52A1 SLC52A3 SLC6A15 SLC6A19 SLC6A20 SLC6A4 SLC9A1 SLCO4C1 SLITRK4 SLPI SLTM SLU7 SMARCA4 SMIM14 SMIM7 SMN1 SMOC1 SMOC2 SMPD1 SMPD4 SMURF1 SMURF2 SNAP29 SND1 SNIP1 SNRNP70 SNX17 SNX19 SNX2 SNX27 SNX5 SOAT1 SOCS1 SOCS3 SOD3 SORT1 SOX5 SP100 SPAG9 SPART SPCS2 SPINT2 SPMIP2 SPNS1 SPOCK2 SPP1 SPTLC1 SPTLC2 SRD5A2 SREBF2 SRP19 SRP54 SRP72 SRPK1 SRPRA SSBP1 ST18 STAM2 STAT1 STAT2 STAT3 STC2 STEAP1B STEAP3 STIM1 STING1 STIP1 STK11IP STK26 STK32A STOM STOML2 STT3A STT3B STUB1 STX10 STX12 STX16 STX17 STX18 STX5 STX6 STX7 STXBP3 SUCLA2 SUGT1 SUMF2 SUN2 SURF1 SURF2 SURF4 SURF6 SV2C SWSAP1 SYDE1 SYMPK SYT1 SYT4 TAF5 TAMM41 TAPT1 TARS2 TAS2R1 TAS2R38 TAX1BP1 TBC1D15 TBC1D5 TBC1D8 TBC1D8B TBCA TBCE TBK1 TBKBP1 TBL1XR1 TBL2 TBL3 TCF12 TCF3 TCF7L1 TCF7L2 TCTN2 TCTN3 TEK TELO2 TES TFDP3 TFG TFRC TGFB1 TGFBI TGFBR1 THBD THBS3 THPO THTPA TICAM1 TIMELESS TIMM10 TIMM10B TIMM21 TIMM29 TIMM8B TIMM9 TIMP1 TIRAP TJP1 TK2 TLE1 TLE3 TLE5 TLR1 TLR2 TLR3 TLR4 TLR5 TLR7 TLR8 TLR9 TM2D3 TM9SF1 TM9SF2 TM9SF3 TM9SF4 TMED10 TMED7 TMED9 TMEM106B TMEM120B TMEM131 TMEM170B TMEM178B TMEM196 TMEM214 TMEM259 TMEM33 TMEM41A TMEM41B TMEM43 TMEM68 TMEM87A TMF1 TMOD1 TMPO TMPRSS15 TMPRSS2 TMPRSS4 TMTC1 TMUB1 TMX1 TNF TNFRSF10B TNFRSF13B TNFRSF13C TNFRSF1A TNFRSF1B TNFSF10 TNFSF14 TNIP1 TNNI1 TNNI3 TNNT2 TNPO2 TNPO3 TNRC6B TOLLIP TOM1 TOM1L2 TOMM7 TOMM70 TOP1 TOR1A TOR1AIP1 TOR1AIP2 TP53 TPBG TPCN2 TPM1 TPM4 TRA2A TRAFD1 TRAPPC5 TRAPPC9 TREM1 TREM2 TRIM25 TRIM44 TRIM5 TRIM59 TRIM63 TRIM9 TRIP4 TRMT1 TRMT10C TRMT2A TRMU TRPA1 TRPV1 TSLIG3A TSPAN11 TSPYL5 TTC13 TTC17 TTC27 TTI1 TTN TTR TTYH1 TUBGCP2 TUBGCP3 TUBGCP6 TUT1 TXLNA TXNDC5 TYK2 TYSND1 UBAC1 UBAP2 UBAP2L UBC UBE2G2 UBE2J1 UBE2L6 UBE3C UBTF UCHL1 UGDH UGGT1 UGGT2 UGT2A1 UGT2A2 ULK1 UNC13D UNC5D UNC80 UNC93B1 UNK UPF1 URB1 URB2 USP10 USP13 USP26 USP28 USP32 USP54 USP7 USP8 USP9X UTP20 UXS1 VAMP2 VAMP3 VAMP7 VAMP8 VCL VCX2 VDAC1 VDAC2 VDAC3 VDR VEGFA VEZT VKORC1 VMA12 VMA22 VPS11 VPS13B VPS16 VPS18 VPS33A VPS39 VPS41 VPS45 VWF WASHC4 WDR11 WDR12 WDR18 WDR19 WDR26 WDR36 WIZ WLS WWP1 WWP2 XCR1 XDH XIRP2 XK XPO1 XPO4 XPO5 XPOT XTBD1 YIF1A YIF1B YIPF2 YJU2 YKT6 YTHDC2 YWHAQ ZBED4 ZBTB11 ZBTB2 ZC3H15 ZC3H18 ZC3H7A ZC3HAV1 ZDBF2 ZDHHC20 ZDHHC5 ZFPL1 ZFR ZGLP1 ZIC5 ZMPSTE24 ZNF121 ZNF236 ZNF266 ZNF318 ZNF366 ZNF423 ZNF426 ZNF496 ZNF503 ZNF559 ZNF561 ZNF562 ZNF699 ZNF846 ZW10 ZYG11B
Column: Table_7.xlsx-rev_homo-AADAT
Caption: Click here for additional data file

Paper: PMC9530469 (part 1 of 2)
